Gene lists read by software from the paper's tables and supplementary files (Rummagene). Names were converted to human gene symbols, whatever the organism studied; row order is not kept.

Genes (388): TIPARP, CHDH, SLC35F5, ZFYVE26, FAT1, CNTN3, DMBT1, COL17A1, TAAR8, ZNF550, CAPN12, MMP10, AQP7, TM4SF19, PCGF1, CCDC97, PLEKHG6, OR10H3, OR13D1, CAPN9, MECOM, DMAC2L, CHRNA1, ESR2, AKR1C3, TMEM236, ZNF502, INTS1, ZBTB45, PLPP2, RNF103, FBLN2, PLOD3, MUC4, TTC5, SV2B, OR5B12, ZNF676, SRP68, NBEAL1, ZNF467, SHC2, USH2A, EPHA8, CYP24A1, CFAP57, TRPM2, MYT1, CFAP61, TTC31, RLF, NYAP1, SLC5A4, ARHGAP9, TRABD2A, TTBK2, MUC16, SETD6, AVPR1B, SLC13A2, LYST, WDR36, ETV2, BCAM, MDGA1, ACKR3, AMER1, RBM20, GALNT5, ALG5, TBC1D30, BEST4, AHDC1, HECW2, CLMB, MYO3B, SLC25A45, C1orf159, CCR6, ARFGEF1, MPHOSPH9, RSPH1, ACAD10, ACSF3, DNAH8, NID2, RBM47, KIF2B, PCDHB7, ZNF736, DPH1, KRT32, SLC25A46, DNAH7, NOXA1, TAF7, SCFD2, FURIN, UNC5C, CHURC1, NME4, DDX60, ATAD3C, UPF2, PPL, WRAP73, ZSWIM4, C1orf94, ZBTB3, HERC1, TNC, DOCK9, NPHS1, DPP4, DPEP3, ELF2, SERTAD4, GRIN2A, PRSS12, IFTAP, NEB, BCAR1, N4BP1, PLEC, PLCH1, IGSF9, MISP3, ABCA4, ELN, LAMB1, DNAH3, ACACB, BMP1, MRPL30, MORC1, ANXA7, NUP42, METTL24, ZDHHC4, RUNDC1, TJP3, MAP4, CSF1R, TALDO1, FCN2, SMAD6, PTPRK, MN1, MPO, ALDH7A1, ZNRF3, SUPT20H, TMEM14C, TJP1, NFATC3, ALOX12, DOCK3, ZC3H6, MYBBP1A, INO80D, PKN3, CFAP91, TIAM2, PRRC2C, MBIP, ROBO1, WAS, PPP6R2, DUSP2, VPS13D, SLC26A5, NR6A1, FTHL17, RAI1, GUCY2F, OC90, ENTPD2, LRP12, ADGRL2, CELSR2, FNDC3A, ARHGAP8, TBC1D31, NPNT, MAML1, SERINC1, CACNG5, AMPD2, FGF22, C1orf185, RNF207, NOS3, ALDH4A1, PSTPIP2, PROKR2, GFRAL, CAP1, FYB2, ZBTB38, PPP2R3A, SUCLG2, SH2D1B, SLC1A3, MALRD1, CROCC, ARRDC2, CAMTA1, FAN1, LRP2, FASN, IRAK3, ZHX2, OR1S2, RUFY4, LEMD3, ZNF644, SLC1A7, DNAJC5G, COL14A1, ADGRV1, UAP1, SPTA1, CNOT12, FGFR4, DHTKD1, PHLDA1, TPR, PARD3, GON4L, ANOS1, UGGT2, PPIC, ROR2, UTRN, MX1, UTP20, NFIB, YLPM1, L2HGDH, RNF25, ALDH1A2, SMCR8, SPMIP9, PCK1, RIN2, EIF3B, CCL22, SLC9A4, ARHGAP4, OR2D2, CEP104, ACAP1, HINT2, NMBR, KIF6, JMJD1C, ANKRD10, TNS1, ITLN1, AGRN, OR5I1, ZNF326, SEC23B, PLCE1, XRN2, MYO16, RASGEF1B, ESR1, EEF1AKMT3, COL10A1, MVP, ANKS4B, HAO1, ACTL7A, DNAH5, C8orf48, EYS, ARSJ, RYR3, GPD1, IL20RB, TMEM43, SASH1, CLCNKA, TMEM256, EFCAB3, CTSG, PCCB, RASSF8, ZNF708, FREM2, WHRN, PSMA8, PADI3, NLRP1, UBXN1, DACT2, COL6A2, KALRN, RPL35, UCKL1, CES2, DECR2, CABLES2, COL23A1, FOXR1, TMEM245, RAB7A, HSPG2, DCHS1, LRP4, SP9, PHLDB3, PRDM9, FMO3, STK4, KCNE2, DRC7, CSMD1, TTYH1, TAS1R3, TCF3, ALDH5A1, IGSF9B, WDR25, TMPRSS2, SCUBE2, ZNF660, UNC13B, CSMD2, DIAPH3, IFT74, DENND2C, KIF23, LRGUK, CFAP58, OR51E1, PCDHB1, GTSE1, ARHGEF18, FBXL8, PNPLA3, GOLGA3, FYTTD1, MAS1, LGI4, PHLPP1, CSMD3, SOS2, RALGDS, CDC20B, TBX5, ZNF343, MYOF, CLN6, LZTS1, EMILIN3, GCC2, RFPL2, CLASP2, GATB, TST, RAP1GDS1, DIS3L, TSC22D2, ALS2CL, DLD, SMOC2, CYTIP, ARL14EPL, ABCC3, SH3BP4, SH3RF2, LRBA, ANK3, CLPS, C11orf16, CASP12, ZNF366, TAF1L, ZNF254, CNDP1, ASTN1, A3GALT2, INPP5J, GBP5, APOBEC1, LYVE1
Column: pone.0272174.s006.csv--Gene
Caption: filtering 398 high confidence, rare and deleterious variants occurring in 389 genes were identified (**S1 Data**)  Complete table for deleterious variants identified from the family overlap analysis.(CSV)  Click here for additional data file

Genes (6): CYP24A1, COL17A1, MUC16, PPL, MMP10, TJP3
Column: pone.0272174.s005.docx-0-Gene
Caption: TJP3, and PPL were identified in all three analyses (TRAPD, family overlap, and transcriptomics; **S4 Table**)  Underexpressed and mutated genes.Genes identified from the family overlap and mutation burden analysis (TRAPD) were overlapped with genes that were significantly under-expressed in the transcriptomics studies from Imai et al (2019) or Jovanovic et al (2020).(DOCX)  Click here for additional data file

Genes (909): ZNF467, IFT43, RAB7A, TANC1, COX7A2, SCUBE2, RUNDC1, CCDC88A, ACTR1B, ELMO2, SUCLG2, OR5B21, CAMTA1, APOBEC1, ZC2HC1C, LRRK1, LYVE1, SRP68, SLC11A2, SULF2, CSF1R, APCDD1L, NDUFS1, RHBDD2, MROH2B, NEDD1, RALGAPA1, CDH1, DDX5, TTC13, CPNE1, PDCD4, ALDH1A2, ARHGAP8, SHMT1, DMP1, EDC3, FAN1, CLPS, ATP1A4, CHCHD6, ANKRD11, PARP1, FAT4, ADGRL2, GATA6, SNAI3, FOXR1, SLC13A2, WDR36, CAD, SLC5A4, CDC20B, RUFY1, COL1A2, SYNE1, MMP10, TRPM2, PHRF1, PSMA8, TNC, UTRN, MAPKAPK2, CLN6, PAQR5, DDX60, LRRC10, RREB1, ABCC10, PARD3, SLC1A7, DIAPH3, MST1R, ASCC3, SERPIND1, UBR5, PLEKHG2, NFS1, PPFIA1, SLC35D1, CFI, EMILIN3, KIF1C, LZTS3, CHIT1, BIRC6, PCCB, ATP6V1F, KIDINS220, CCR6, EPHB2, ZDHHC4, RASIP1, CHPF, SUMO4, IGSF9B, METTL6, FLNC, CCDC18, CDC42BPB, TSLIG3A, FKBP5, COL17A1, TCTN3, BEND7, PNMT, CES3, HINT2, ANKRD33, TTC27, ACACA, ARFGEF3, OR10H3, HKDC1, CKAP2L, IDI1, DPEP3, TULP1, OR4D9, ESR2, GRIK2, NEDD4, ACO1, WDR17, BPIFB3, PTPN18, AGRN, ACSL3, ZNF644, TOP3B, MYH13, SERPINB8, SLC36A2, ZNF366, LAMA2, DDB2, CDH8, MAML1, ZNF343, DIS3L2, GFM1, SRGAP1, RAB18, ASXL1, RASGEF1B, LMLN, PFAS, MX1, IFI44L, FDXACB1, FRAS1, GFRA3, HK3, AKAP9, NCOR2, COL28A1, MUC16, LIPE, TMPRSS2, PLEKHG6, UQCRC1, TMEM236, ALDH7A1, IFIH1, ANKS4B, UPF2, CELSR1, HOOK2, L2HGDH, OPRM1, ARHGEF19, UNC13B, ADAM23, SIVA1, TTLL3, ZNF729, KLHDC1, IGSF9, PRF1, SPMIP9, SVIL, ACTL7A, POLN, APOB, NME4, WDR25, MYOF, THEMIS, ZBTB45, EIF3B, CCDC146, PCK1, ITGA10, NYAP1, MAP1A, NAT1, PCDHGA3, FAM53A, DLD, CLCNKA, UBE4A, ALG5, NID2, PCDHB7, LCMT2, GPD1, ANKRD24, STAB1, TNRC6A, VAT1, OR5B12, SOS2, PHLPP1, ZNF254, IRAK3, MAPK12, MBTPS1, MCF2L, RYR3, ADGRG6, VSIG10, CACNA1H, ADAMTS10, PRRC2C, ADORA2B, PAX1, ADI1, TTLL4, MN1, GLIS3, ABCA3, ASL, PPP2R3A, ZNF212, SUGP1, CDHR1, IL1RAP, RABEPK, PCSK6, ZNF232, DRG2, ZNF354A, WDR70, PCDHA4, TUBGCP5, OTOP2, MORC1, MYO1G, SERPINI2, TTBK2, ZNF709, PLOD1, PREB, INO80D, RECK, MYO10, CEP131, PLCH1, WHRN, PCYOX1L, MPO, ZNF660, TRPM4, RP1, XRN2, USP24, MYCBPAP, RFX7, DPH1, CTNND1, CA10, RNF34, TRABD2A, ANKS1B, ADAMTS16, MRPL30, PCDH10, MIOX, CCDC60, ADAMTS17, ATP23, CPT1B, ACKR3, MDH1B, MAST2, ZNF652, NFE2L1, PTPRK, ALDH1L1, SPATA17, OR13D1, ANXA7, UAP1, HNF1B, FBP2, DENND2C, PPA2, SCNN1A, DPP4, LRGUK, DCHS1, TSC22D2, CAPN12, C1orf159, UTP20, SERINC1, NR6A1, RPUSD4, GUCY2C, JAKMIP3, TAF4, TRAK1, TMEM43, HECW2, MMP17, TBX18, NSUN6, ALS2CL, WDR12, VRTN, ZFYVE26, IL20RA, DIABLO, PTGS1, IFT74, BPIFC, ZNF529, SPNS3, PKD2L2, ALKBH3, OTOGL, CFHR5, HAL, CYTIP, ZZEF1, MOB2, OR2L5, ZNF689, TMEM72, C21orf91, XPO6, ASAP1, SNX21, DNAH12, PHF20L1, HTR2B, BICD1, NT5C3A, METTL22, LRP2, OR4D11, UGGT2, CYP24A1, COL6A2, TSC2, WDR33, ATP7B, DCTN1, SCUBE1, ETV6, PTGR2, KIF13B, ALOX12, ERCC2, MAN2B2, ZAN, FREM2, COL8A2, TBC1D31, MORC3, SH3TC1, ADCY3, FABP7, TCF25, KIF6, SLK, ARHGAP44, INTS1, OR4C13, TRPV6, RPL35, TAF1L, COL12A1, OR2D2, USH2A, DNAH17, CSMD1, SEC23B, FGF22, TFEB, PYGL, RSPH4A, TMEM135, BOD1L1, SH2D5, KALRN, NOD1, GARNL3, ALDH5A1, RTN3, PSTPIP2, DHTKD1, TTC5, METTL24, ARRDC2, SLC1A3, MVP, XPO5, RPL3, PROKR2, PLOD3, SHROOM3, WDHD1, ZNF180, ABCA6, CCR5, LRBA, SLC25A23, TMEM101, OSR1, TMEM14C, LAMB1, DYRK3, SYNE2, ESR1, DNAH3, OR4F15, FBXW8, DCC, NAV1, FER, HAO1, LLGL2, OSBP2, CFAP57, PCNX4, TRIM40, NFIA, ZBED8, AARS2, CDKN2B, CCDC97, TTC31, ZNF276, SHMT2, SHC2, FAT1, NEB, SEMA4D, TNS1, SH3BP2, DCSTAMP, OR1S2, ANKRD10, DNAJC21, DNAH10, KMT2A, ZNF676, CPQ, TAF7, LZTS1, KIF2B, SLC25A45, FGFR4, PATJ, HEATR1, ZCWPW1, MPPE1, TPR, MATN2, ABHD12, ROBO1, DNAH7, TRIM31, GRHL3, KCNMB1, NOS3, FBLN2, SPG7, QPCT, DMRT3, GNB1L, OTUD7B, MECOM, ARHGEF37, DPYSL2, F5, DGCR2, PRPH, CNN1, SLC7A10, MYT1, ILK, LRRC56, GSTA4, ST7L, DMBT1, ADGRG5, CCDC42, CAPN9, HERC6, TJP3, TBX2, ZNF708, DECR2, DNAJC5G, ZNF682, VPS13D, ITGB7, NETO1, NFIL3, NMBR, SETD6, CACNG5, AMPD2, STIL, TNR, DNAH14, RAB3D, SLC26A5, RHBDF2, CFAP61, SNAPC1, COL14A1, SPTB, PCNX3, EFCAB3, NUP214, CLASP1, SUPT5H, SLC2A5, SLC13A4, TICRR, NPHS1, AUNIP, MLC1, CES2, SIPA1L3, POLE, PSD3, RBM47, FAM234A, C1orf94, MIGA1, KCTD19, MKKS, SASH1, BLZF1, LRP1, OR51E1, AP5S1, AHNAK2, CABLES2, ATAD3C, EPB41L4A, MAS1, MYO3B, AMY2B, OTOF, HELLS, ZBTB38, PARS2, ST3GAL5, CNTN5, PADI3, RLF, AHDC1, SRCAP, PREP, IL27, DNAH8, STK4, LRP4, SPTA1, TTC8, ABCA4, FRK, BPIFB4, SCN10A, PPIC, KRT37, MDGA1, PDLIM3, CHURC1, ITGAX, GUCY2D, UCKL1, TNN, TCHP, WDR4, HSPG2, TAS1R2, ELF2, HEXA, BNC1, SCFD2, ZNF502, ANAPC11, SND1, ZNRF3, TTYH1, FEM1B, PRDX6, ZPBP2, ALKBH4, ASTN1, GZMK, MAP4, CSMD2, SH3BP4, GAREM1, TRAPPC12, PTPN9, SMOC2, CEP104, FCN1, EMILIN2, TRPV5, KRT32, SHPRH, PSD4, PLCE1, MICAL3, PRDM9, TAS2R40, PPP6R2, ARSJ, RAP1GDS1, HPGDS, CHRNA1, CERS5, ATP6V1B1, FRMPD1, MRPS27, RNF103, CDH24, CNTN3, ATRNL1, ABTB3, PRELID1, SLC4A5, FYTTD1, SH2D3C, ATG4D, DCAF6, TRPM6, GPSM2, DAB2, MFHAS1, DUSP2, ZHX2, PDE1A, YBX2, PPL, DNAH1, ASCC2, RAB19, MYOM2, GLE1, MFN2, GPR17, WDR74, KIF23, TMPRSS7, XPNPEP3, TMEM94, P3H2, COL22A1, CYP2D6, MS4A7, IL20RB, DHODH, SORL1, FBXO33, TM4SF19, ERCC6, POC1A, UNC5C, NDRG1, TBX5, PPP1R7, APC, RYR2, CRTAC1, LRP1B, PTPRS, SERTAD4, SLC8A3, ACACB, DIS3L, POLI, DOCK9, BRINP1, EXTL1, IFT38, SORBS2, GOLGB1, LRIT3, HPR, RTTN, ELN, ZNF418, PRSS12, CROCC, ARHGAP9, PNPLA3, UBXN4, RIN2, LSP1, GOLGA3, ZC3H6, SIK3, PDPR, SMCR8, KRT39, DCPS, DTX3L, JMJD1C, GRM6, SKIC2, NLRP1, TAS1R3, HYCC1, ITLN1, IGFBP5, UNC13A, FBXO44, CEP63, MYH4, TKTL2, PKN3, SLC26A3, ANK2, RALGDS, FANCI, CNOT12, SUPT20H, HYAL3, TENM4, AKR1C3, FNDC3A, SELENOO, LRIF1, RUFY4, MSTN, HMCN1, SLC35F5, ROR2, ANK3, CCDC150, ZBTB3, MYO16, TPTE, GCC2, TSC1, CTSG, GTSE1, DST, BBX, SLC45A3, DHX29, CSPG4, ZNF550, ACAD10, ZNF860, CARMIL1, MBIP, SH3PXD2B, PRMT9, ZNF43, CDC25B, RPGRIP1L, WRAP73, ZSWIM4, DHCR7, C11orf16, KL, PCDHB1, AKR7L, EML2, AVPR1B, MPHOSPH9, PRSS27, NSD2, FURIN, SH2D1B, TIPARP, PHLDA1, ATOSB, KCNE2, IGFALS, ESPL1, SFRP5, LOXL4, CARS2, ADAMTS15, LILRB2, ATP13A2, SV2B, PLPP2, NBEAL1, TRIT1, CAPN2, MYO18B, IQSEC1, TEX2, ST18, CDH13, CELSR2, KRTAP9-9, ALDH4A1, FLVCR1, PHF2, CFAP58, PCGF1, NPC1L1, ABCC3, MYBBP1A, ACTRT2, FNDC1, AKAP8L, CAMK1D, EEA1, CAP1, MLLT10, RPLP2, CCDC93, DNAH5, NFATC3, PIGT, PTPRG, FMO3, SLAMF6, FGL2, CUBN, ZNF19, SERPINB11, PLEC, PLPPR2, ANO2, GON4L, TRAF1, OSBPL6, ACSF3, EFS, ZNF326, LRP12, TJP1, ST13, ZNF526, MPZL3, CCL22, MEOX2, FCN2, GRIN2A, ARHGEF40, CLASP2, ARFGEF1, N4BP1, ANAPC10, FGL1, NPNT, KLHL38, EHMT1, ACAP1, TAAR8, KIF27, RASSF8, LAMA3, CBR3, MMS22L, BMP1, PLA2R1, ABCC11, LRP8, ATG2B, GATB, SLC9A4, NMNAT2, GPX5, OR6X1, LYST, IQGAP2, ATE1, RFPL2, TTLL8, COL10A1, ADGRB3, RSPH1, RRBP1, RALGPS1, TNRC6C, ATF6B, DRC7, UBXN1, ANGPTL6, TST, OR11H6, DSP, OR4P4, RSPH6A, HRG, B4GALNT4, HTT, CSMD3, ATXN7, NFIB, CFAP65, RNLS
Column: pone.0272174.s008.csv--GENE
Caption: deleterious variants in the cholesteatoma cohort compared to the gnomAD control cohort (Fig 3; **S3 Data**)  Comprehensive mutational gene-based analysis output.(CSV)  Click here for additional data file

Paper: PMC10016674
